Paper: PMC6949028 (part 3 of 3)
Source: Rummagene, which extracts columns of genes from supplementary tables. Genes are given as human symbols even where the study used another organism, and not in the table's order.

Column: elife-52004-supp5.xls-TableS5-Gene
Genes (596): TUBB RASGEF1B NHP2 TFRC CD3E ABI1 RARA METTL15 CD59 CCL5 NBPF10 TXNDC9 THBS1 SPINT1 TIMM13 ACOT13 IFITM3 CSRP2 PLA2G2D DCN PLCD3 IGFBP7 CD44 ARPC2 TNFRSF4 C1orf21 PCF11 CKLF TNFAIP3 NKG7 SLC6A2 TNXB MATK RBM39 CLEC10A PKIB MYO7A MFAP5 DPT KLRC1 PEG10 FNBP1 FAM124A ARC HLA-A FAM184A RBP1 GSDME ELF1 SLC17A8 WFDC3 TRAF1 CSRNP1 GPN3 CRLF1 RHOH FCGR2A C1QB FOSB LUZP1 FPR1 ADISSP GNG2 BTC HSPB6 MBNL1 DDIT4L ELL POLR3K MGST1 KRT6A MMRN1 RAPGEF1 CPA2 RPS6KL1 BTG1 CDKN2A CXCL14 STK17A TTC32 SPP1 MAFF SNAI1 SELENOM CRIP1 IVNS1ABP ENO1 RABGEF1 GPR183 PHF1 MRPL51 KLF9 TP53INP2 GABARAPL1 YWHAH PAPSS2 SNX9 SULF2 PLIN2 SIK1 CLU PLEC THBD NREP OGN HMGA1 PRR3 SPOCK2 CHSY1 C1QC NDUFS8 ZFP36 SOCS3 NFKBIA FNDC3B PRPF31 EMP1 DOK2 KLRB1 PRRG4 COL3A1 SLPI TLE5 TRAT1 C1R CD40 RAD51AP1 ADAMTS6 KLF13 MFGE8 ABL2 FILIP1L VCAN HSPA2 ESAM BMP2 SERPINE2 CTSL PDE4B SERPING1 HCST CXCL2 SLC30A1 IGFBP4 GPCPD1 EBPL ID2 PRX VWCE REL ARL4C IL33R LSP1 NAMPT NFAT5 NFKB1 RMDN3 STXBP6 SLC1A6 CDH5 RAD51C CD3D DEFB1 ETS2 GNLY ETV3 PCSK6 CEBPD FKBP5 STK17B MTCH2 NEK6 CRIP2 TCN2 CD6 ITGA5 DMKN LAMA3 PTGER2 STAB1 HSPB3 MYOZ1 MLF1 FCGR2B MPZL2 PLD4 DNAJA4 CADM3 RCAN1 HECA TNFAIP2 CPB1 TXN KLF6 RIPOR1 ICAM1 IL1A P2RY11 BACH1 GPR37 LRRFIP1 IL1B AKAP13 C1orf115 RORA RBPJ LMNA LTA4H MAP1LC3A FMN1 CLK1 NDRG1 TRAPPC2L ZHX2 JARID2 PCK2 IGFBP5 PSMG3 IKZF4 NRXN3 LYST GSTM3 FNIP2 MRPS35 MIDN PTGDS C1QA MT1X C6orf141 ST3GAL1 ACTB PTGS1 SLC25A11 COL21A1 TNNI2 CYRIA CD55 GYPC FAM89A HSPA1A BCLAF1 PLAC8 TM2D2 SFRP1 HNRNPL FGL2 SLC39A14 FUS NFE2L2 IL7R TNFSF14 CLDN5 CAMK1 IGFBP1 ELF3 RGS18 LYPD3 SESN1 PELI1 WARS1 DIO2 DSG2 FGF18 F3 PMEPA1 POLDIP2 TLR2 CLEC4E PPARD SDC4 PTPN1 GZMA TM4SF19 CXCL13 MME ABCA1 TNFSF10 CHST2 RDH11 ODAPH ARHGDIB EPHB2 KRT80 EREG CCDC190 RNF130 PTPRCAP ABHD5 H2AX MFAP4 PDE4C CYTH1 RUNX3 HDDC2 IFI27 BRDT ATP5MC3 FGFR1 DUSP2 PLTP GOLGA8B CFLAR RHOB HSPA1B CCND2 SERPINB9 IL6R MEST ANTXR1 DTYMK CLCF1 MGST3 SMIM22 CD248 SOD2 CEBPB ERO1B MRPL34 GATD3 LPAR6 COL1A1 SRGN RBM5 FOXO3 SEMA4A SDC2 AEBP1 ISG15 TNFRSF10B GALNT6 TEX29 LGALS13 LASP1NB HSD17B1 ITGB3BP JUND SLC7A5 TRIM64B HEXIM1 PDE4DIP APEX1 OLFML3 HLA-F TNFRSF1B COL5A1 BMP7 RGCC CRYAB THAP2 GLIPR1 MTDH HIVEP1 HLA-DQB2 DHRS4L2 DACT3 ME2 LGALS4 MMP19 CPA4 EMILIN2 TRIM6 PLSCR4 C12orf75 MAPKAPK2 NR4A2 NNMT TRH H2AC18 SLC27A2 TGFBR3 GH2 GGH LILRB5 BIRC3 TPPP3 KBTBD6 RRM2 SMPDL3A ST3GAL5 FOSL2 CBX4 ATP5F1A INTS6 MILR1 PHLDB2 CNOT2 DUSP4 DDR2 PNRC1 CCN1 EFNA2 GGCT OLR1 FNDC10 EDN1 SMAP2 LGALS14 TAMALIN GSN HBEGF DPP4 CGA ZBTB16 RHOBTB2 NCF2 FDX1 SAMHD1 STX10 HLA-DRB5 NFKB2 BRK1 SH3BP5 CAP1 MYADM UBTD2 IQGAP1 GJB3 TMEM176B TFPI POU2F2 PLA2G5 CD2 FABP5 PIK3R3 CA2 ANKRD28 PNPLA8 GCM1 HSPA5 GKN1 HSPA6 YPEL2 IL32 TSEN15 CNST CCL4 SH2B3 CTHRC1 MCL1 CCL18 ANKH MT2A ZSWIM6 TIPARP NR6A1 COL6A2 ZEB2 APOE ARRDC3 CD69 KCNK12 CABCOCO1 EGR1 SIPA1L1 CSF3R CD36 ZNF267 TMEM106C SRSF5 FOLR2 PTH1R TNFRSF12A DKK1 HSD11B1 C12orf57 KDM6B CMTM3 ELL2 AHNAK RPL36AL ZNF676 TENT5A TNNT2 TUBG1 CXCL1 YPEL5 TK1 IER3 HLA-DPB1 TMEM141 PTX3 CD7 CD52 CD300E B4GALT1 LIPA IFITM2 SERPINB10 MXRA7 RASL11A PRSS23 MMP2 EEIG2 IGFBP2 ANGPTL4 MT1F SYDE1 VEGFA ABCG1 S100A4 CORO1A TSPAN8 IDH2 NBL1 WNT4 PTPRC PHB1 MAP3K8 CXCL8 KLF5 FBP1 RPS26 GALNT15 GZMH SYTL3 SIK3 SRM TREM2 CBS STAT4 SERPINE1 ZFAND2A AHR PPTC7 GAL ARPC5 FAM24B BHLHE40 PDK2 IRF1 SELENOP RTN4RL2 PRL GJA5 NMT2 NME1 TXNRD2 AGAP3 PCLAF RAMP3 RGS1 EMP2 DLX2 HSPD1 UBE2D1 CD96 SMAGP MCM3 PLA2G7 ANXA1 TYMS TPSAB1 PPP1R14B ATP1A4 SMG1 SIGLEC1 GDPD5 PDLIM4 CHD1 GDPD3 MSX2 COL1A2 IL18BP HMOX1 CD163 SPAM1 CTSS LHPP SAMSN1 CLIC3 ZNF552 GCHFR XBP1 SOX15 METRNL PAEP IGF1 ARID4B CST7 CCNL1 RANBP2 C11orf96 LDHB IRAK2 SAFB2 LMOD3 GHITM SLC7A7 MEF2D ANKRD1 CTSF GPR132 RFX2 NUCB2 CHD2 SLC30A2
